Paper: PMC7425812
Gene lists read by software from the paper's tables and supplementary files (Rummagene). Names were converted to human gene symbols, whatever the organism studied; row order is not kept.

Column: NIHMS1606946-supplement-1606946_Source_Dat_Ext_Dat_Fig_2.xlsx-Fig_s2f-Relative_expression
Caption: for a and b. Uncropped blots and statistical source data are provided as in **source data extended data fig 2**
Genes (16): SMAD7, BCAR3, SMAD6, APC, WWTR1, ENG, KLF10, XIAP, MAP3K7, SLC20A1, PMEPA1, NOG, HDAC1, ID1, BMPR1A, LTBP2

Column: NIHMS1606946-supplement-1606946_Sourcr_Dat_Fig_2.xlsx-Fig_2a-Unnamed_1
Caption: hoc test for d. Uncropped blots and statistical source data are provided as in **source data fig 2**
Genes (7): CCNE1, CCNE2, CCNA2, CCNA1, CCND1, CCNB1, CCNB2

Column: NIHMS1606946-supplement-1606946_Supp_Tab1-4.xlsx-Supplementary_Table_1a-TNBC_expression; NIHMS1606946-supplement-1606946_Supp_Tab1-4.xlsx-Supplementary_Table_1a-Unnamed_12
Genes (1099): MAPK8IP2, RAD50, BTBD19, ZNF713, ACOT11, DDIT4, FGFR3, AMIGO2, RBIS, BMP6, LDLRAD4, HEXIM1, BCL3, KCNQ4, ZNF699, MCM9, H1-4, FGD4, ZNHIT2, CFAP184, CCNO, SUGCT, EPM2AIP1, SSBP2, FBXL19, TRIB2, TNFRSF25, PYROXD1, APOBEC3F, ZNF223, H2BC17, MMP3, ZBED6, MLPH, DLK2, PIGZ, ZNF703, SLC25A43, CMTM1, SRSF2, ZNF132, ANO8, FOLR1, SPARC, FRRS1, PIGM, ABHD18, ERRFI1, FSD1L, CH25H, ENPP2, STX1A, FBXO6, CAV1, ZBTB45, GALNT7, STOX2, FLVCR2, TMEM250, LIAT1, ZNF440, DOLK, TMEM86A, HKDC1, BANP, GPR39, CHURC1, ZFP69, GAB1, ZNF133, MANEAL, ZNG1A, SNED1, ZNF577, COL9A2, ARID3B, CCNL2, MGAT2, AGAP5, CES3, MEI1, CSRP2, MT1X, MYPOP, ELAPOR1, LPIN1, TNXB, BATF, TAP1, FBXL14, ZNF527, CDK19, UBE2S, TASOR, ADCK1, DACT3, FSCN2, NSUN6, RAI1, ADM5, ZP1, PEX39, NEURL3, RNF207, FOCAD, ABCB9, TUBA1A, ZNF506, FOXRED2, PHOSPHO2, CTNNA2, APBB3, NRIP3, NUDT14, SPINT2, HDAC5, PIGG, C1orf53, RBL1, PTPN22, TNFRSF19, BTN3A1, PTBP2, WTIP, NBPF15, LTBP2, ZNF441, LIAS, ALOX5AP, PDF, PDE8A, ANKFN1, CDADC1, IQGAP2, SMAD6, CD24, AJM1, ECHDC2, RIMBP3, DNAJC30, HCN2, GJD3, SLC44A5, PIGP, PCDHB10, CTU1, PDE8B, HNRNPM, IKZF4, C8orf76, ABCC2, COX16, C4BPB, UHRF1, SLC20A1, TNFRSF1A, SLC30A5, FZD8, VAMP1, NCOA5, TMEM102, TGFB3, MTARC1, IGDCC4, ETNK1, PPME1, RANGRF, KIAA1755, CHD3, SREK1, MSX2, ADGRA2, MIB2, PLEC, TMEM175, MYL5, KCNJ8, IRF2BP1, SLC35E2B, CPT2, IFIH1, KALRN, MMP9, GATA3, TMEM217, BHLHE40, DACH1, PINX1, MLYCD, ASGR1, COX19, FILIP1, PTAR1, STK36, DUS3L, PMEPA1, ZNF518B, TMEM60, SLC35F3, KCTD4, GOLGA8B, SH2D5, ABCC9, RNF34, CCND2, USP44, GLYCTK, NUTM2A, CELF2, FABP5, GALNT3, IFITM10, FAM43A, KIF21B, ODAD1, ENC1, SUN3, RAPGEF6, OSGIN1, ARID5B, ARSA, ZNF41, PPP1R10, RNF150, CCDC47, EHHADH, LY6G5B, ZFYVE16, MMAA, SPATA2L, ZNF214, NUDT3, ASH1L, SPTB, NR4A2, MAT2A, MYOM3, PITX2, NEK8, CEP41, MROH6, TMEM154, DARS2, ZG16B, PDCL3, IMP3, PAX6, VPS41, CLDN23, FILIP1L, OBSCN, MIA2, PRPF18, ANOS1, COL6A1, GOLGA1, B4GALNT1, TRIM25, HSD17B1, BEST3, NOP58, WNT3, TMEM145, TENT4B, PKIB, CALHM2, NT5M, CA13, SH3YL1, XK, RNASEH2C, TRMO, VMAC, OTUB2, ZNF19, VGF, ZNF326, TUG1, CPT1C, MIDN, WASHC5, ZNF79, PRR16, SLC43A2, C16orf46, C19orf73, LCMT2, ESM1, THBS3, BTBD8, ZNF76, AK5, MEN1, NGF, C12orf76, NRG2, STOM, KMT5C, HEATR3, POU3F2, CCDC85B, ZNF616, BRD10, TUBGCP2, PROSER3, TUSC1, CEP162, IL12A, XDH, SANBR, KBTBD6, TRIM21, PPFIA4, PGBD2, STXBP5, ZNF83, EYA3, ARHGEF25, ULBP3, ORMDL2, NPHP3, ABCB10, CSPP1, KPNA5, SIX2, TMC8, USP27X, GMCL2, OVCA2, TET2, ADAMTS13, TNFRSF11B, SEMA3B, ZNF239, SETD6, C10orf90, EDIL3, IL32, PURB, IGFBP1, PLEKHG2, CLN8, GBP5, CSRNP3, CNGA1, PLXNA1, CCDC163, LPCAT3, NR1I3, SYNJ2, PPARGC1A, FRY, TRIM61, SUSD3, RFX3, NDST1, TEFM, LRRC75B, FNDC4, ATXN7L2, EAF2, FCRLB, REC8, CCDC148, ZNF324, TTC39B, CCAR1, ZNF124, PLCXD2, MEX3A, TMEM223, ZNF37A, SOX4, MANSC1, ELOVL3, GPR173, AARS2, SNCG, DGCR8, PPM1L, ATOH8, PHF20L1, OLFML2A, CRMP1, BRME1, LRP2BP, LAMA2, OAS2, FAS, FEM1B, NT5E, SZT2, TBCK, ZNF33A, HOXC5, ANXA9, GPR17, TAF1L, CFP, UVSSA, GMEB1, ERV3-1, NPIPB3, ZNF493, TIGD5, MAPDA, TNIP3, ACSL5, ARHGAP4, KCNJ14, CDK5, TMEM37, CCDC88B, TBCEL, MYO7B, TKFC, GPRASP2, MEF2C, IQSEC2, HOXB5, PAN2, ZNF275, CPNE5, PRG2, CABLES1, HES1, PYCR3, ZNF546, DHX58, SACK1D, GP1BA, TRPS1, TMT1B, IL24, DEPP1, NDRG1, PLA2G4A, PAGR1, CTXN1, DNAAF2, SYT15, CCDC149, WFDC3, NXPH4, NACC2, DUSP8, HECW2, ABLIM1, ZNF180, ZNF311, ZNF589, TRIM32, NIBAN2, SORL1, FAM193B, TTC14, WWTR1, AGAP4, ADAT3, AMT, DNAJC22, SCN9A, POLA1, FLG, BTAF1, SPEN, NECTIN3, GREB1, FKRP, MDGA1, NMU, HMGA2, GLI3, SLC28A3, BLOC1S1, ANG, CA9, CWC25, EPHX4, PABIR3, CREB5, ZFP41, VIPR1, STXBP4, PPAN, RGS9BP, RPS6KA6, HNRNPLL, TFAP4, HILPDA, DNAJB4, NR3C2, ACADS, LTBP1, ZDHHC14, TMEM63A, ZNF785, OSMR, ZNF771, KLHL26, SLC45A1, FAM13C, SEMA3F, ENKD1, PHLPP2, DMAC1, RIBC1, PHKA2, AP4S1, NKTR, IDUA, SLC16A13, TLE2, DIRAS1, ILDR2, ACER2, SRCIN1, PLIN4, RAD21L1, ZFP69B, JUND, CNTNAP3, UCP2, PYY, PHYKPL, PIK3CA, CFD, CCL28, SMARCD3, TSPAN1, LDB2, SYT17, TRA2A, MSTO1, TRIOBP, SLC16A12, DUSP9, PAQR6, BNIP3, PKNOX1, SORBS2, THAP3, DZANK1, EGLN1, PLCL2, ZNF837, ENTPD5, RAB43, EFNA3, SLC16A1, SHC2, TLCD3A, CCDC18, ZNF571, LATS1, FAM89B, MAP6, ADAM11, PTHLH, RDM1, CFAP44, TMEM144, GLI2, CALML4, MYLIP, NEIL1, MOCS3, KLF15, ERMAP, CPLANE1, WNT5A, LPL, UNC5CL, RAET1E, LRRN1, B3GALT6, AGL, HSPB8, TMTC1, PIGW, CSPG5, ZNF792, IER5L, DISP1, ZNF780B, NBPF14, ZBTB38, KLF9, RAB5IF, SARDH, ZNF786, ZNF641, ADAMTS12, DEDD, ADO, ZNF585A, KAT6A, MYO5C, ZNF688, TRERF1, PCSK7, TM6SF1, HASPIN, ZNF764, NUDT18, ZNF491, ITGB4, TNFRSF21, GGACT, HNRNPU, HOMEZ, SCG2, KCNMB4, KBTBD7, ZNF195, SULT1C2, ZCCHC18, ZNF189, NDRG2, ZNF497, DPP8, LRRC56, PEX10, PEX12, CCNA2, NABP1, DYNC2I1, CCDC71, JRK, SH2D3C, CDC42BPG, CTSW, SPNS3, LAMA5, ZNF608, KIF9, MAVS, FAM199X, TMOD2, TSPOAP1, PGF, DUS4L, HSF4, CBLN3, PRMT6, PRP4K, SERPINB7, LRRC37A2, EGF, SLC2A6, SLC75A1, LIME1, SKAP2, LTB4R, TEX9, QNG1, ROCK2, RIDA, LBX2, ZMIZ1, PSRC1, DNAH1, SOWAHC, ANGPTL2, TMCC2, IRX3, SMPDL3B, H1-2, ZNF420, JRKL, DMBT1, PAOX, FREM2, EPHA6, LUC7L3, KRT80, TXK, GABBR2, COL4A1, MMP1, NBPF1, ZBTB44, LMTK3, HPCAL1, MRTFB, NBEA, ARHGEF39, PPP1R3G, NREP, ZNF3, DKK3, ZNF397, SHOC1, EVA1B, TBC1D8, HP1BP3, SLC16A10, KRT17, SLC18B1, VEGFA, TMEM185B, MUC2, LYSMD2, SRSF8, MID1IP1, ZNF221, MAP3K7CL, FAM13A, ZEB2, C8orf82, SOCS4, MEIS3, PSMB9, GRIN2D, UCN, TMC7, KAT6B, KRT86, CAPS, SYNGR3, GABRE, BMP4, LPIN3, ANKS6, ERCC6L2, NANOS1, LOC728743, ZNF671, SYT1, BTBD9, KLF2, ZNF407, MAP7, TRNP1, DNAH17, ZNF501, RCAN3, FRMD3, ZNF33B, SLC30A4, FADS1, CCDC102B, SFPQ, SNX25, PCGF3, S100A4, BRD3OS, WDR25, FGFBP3, C6orf136, NRGN, ADAMTS14, PIK3AP1, TMEM81, CCL5, RSKR, SIK3, RBM25, RPL7, INKA2, ZMYM2, HAS3, CTSK, MOB3A, ALPK1, NICOL1, C21orf58, NFE2, LHX6, MSS51, POGK, MCMDC2, CNN1, SNPH, ZNF746, GPRC5B, COCH, KAT2A, CBX5, CMC4, NAT16, ZNF765, ALG14, CSAD, HVCN1, SLC35A4, FBLN5, PRR14L, TIMP3, H2BC11, ZNF70, TCAF2, PTGR3, HNRNPD, DDHD2, TIMP4, CFAP68, XIRP2, FAM20C, POFUT4, TIPIN, SAP30L, EML6, PCDHB14, RABL2A, DOCK5, SNAI3, CACNB1, B3GNT8, SPRY4, TTPA, RTL8A, BCL2A1, MRPS33, RBM45, ZNF442, BORCS8, LANCL2, RFESD, E2F6, MAPK8IP3, IL13RA2, ING3, INKA1, CHST14, CCDC68, NLGN3, HSCB, RCAN2, SETD9, FZD6, FBXO42, DHX9, CCDC126, CACNB4, CIMAP1B, CYB5D1, ENG, B4GALNT3, HES7, DPH6, FAM110B, PALM2AKAP2, TICRR, EFR3B, DDX28, PADI1, CBY2, UBE2F, PUS7, FGF11, ABCC3, PCDHGB1, GAPDHS, PABPN1, TFPI2, ZNF200, EZH2, GUCY2C, LAMA3, SLC5A3, SPNS2, ICA1L, C19orf44, HYLS1, RABL2B, ACOX2, NPR2, PLEKHB1, TRIM66, PDK1, SLAIN2, PSPC1, TMEM158, ISG15, SPRY1, PABIR1, ZC3H10, DMXL1, CFAP300, ABHD14A, ESF1, GEN1, LRRC58, FLI1, ZNF12, LRRFIP1, ANKRD6, MID2, ATR, CCDC120, METTL27, DNMT3B, PLCH2, ZBTB24, GRHL1, ARMH4, RNF112, FIRRM, WWOX, BIRC3, CASP2, CENPB, TSSK3, IL15RA, MAU2, EIF5, ZNF621, THBD, NCR3LG1, TCTA, CYB5D2, KRABD2, CPSF6, CYRIA, CDKL2, SPAG4, COG1, ABCA1, ETAA1, ADSS1, TRMT61A, BEND3, ZNF816, TYW1B, ANGPTL4, RBM4B, RNF145, SRSF1, KIAA0232, TARBP1, ZNF518A, CD14, MFSD1, CAMK4, ASB2, PSD4, GNPAT, CACNG4, CREBZF, NUTM2D, ICE2, LCORL, CLTA, CHIC2, SPTBN5, ATAD5, TTC19, DTWD2, SREBF1, OTUD3, LOC728392, DNAJC2, SLC4A3, ELMO3, SHROOM4, HAS2, MYO16, C1QL1, SERPINB2, RNASEH2B, NOP56, REX1BD, PADI3, ZNF552, TLR4, RNF125, SEPHS2, SPACA6, SLC68A1, NEDD9, JAK2, PFKFB4, ADGRV1, LAMA1, FLRT1, ASPM, FOXD2, CDC42EP3, HEY1, RLIG1, NCOA2, ZNF213, NES, NOSTRIN, ZNF507, WDFY2, SCN1B, C8orf58, TNFSF13, FOXQ1, ZNF250, ZNF117, PTPN13, GNG2, ESYT3, CLIC5, SLC22A23, BICD1, FAHD1, HOXB3, MFNG, ZNF184, MAN1A2, BCAN, ISYNA1, COL4A6, INCA1, PDE7A, FOXA2, SOCS3, ANKRD26, ZNF594, NIM1K, NELL2, CPLANE2, AKAP19, MAN1C1, ITGA10, ZNF367, PGLS, ZNF30, TPGS1, IRAK1BP1, PLEKHA7, SLX4IP, ULK2, ZNF695, GPR146, AMH, SFR1, SERPINB9, CCPG1, SUMF1, DUSP4, ZNF329, LPAR1, LURAP1L, NHS, ZUP1, ACP2, ZNF428, WDR81, DCLRE1A, ARSD, PLEKHA5, OGT, MARCKSL1, THAP9, PLCH1, PRRT3, PKD2, ZCCHC8, CD8A, MATCAP1, LFNG, TBC1D30, GSPT2, SLC2A14, RRP15, GPR19, EDNRB, KCND1, GPX3, LIPG, ZNF425, ABRAXAS1, NINJ2, KLHL23, ZNF718, PTPRR, RPS27, PLAG1, RAG1, ELAC1, CCDC136, CAVIN3, CCDC9B, EPOP, AKAP8, C6orf120, PSKH1, FBXO2, RIMKLB, FGF13, SMAD7, CHRM4, CDC16, PSTPIP2, ARL17A, CDC14C, SLC2A1, MATN3, TTN, GGT5, CAB39L, NPB, SLC4A2, CA14

Column: NIHMS1606946-supplement-1606946_Supp_Tab1-4.xlsx-Supplementary_Table_1b-TNBC_splicing; NIHMS1606946-supplement-1606946_Supp_Tab1-4.xlsx-Supplementary_Table_1b-Unnamed_11
Genes (1322): GNL1, IL17RC, CASTOR1, NGB, ZBTB49, RHOT2, RAB3A, ZNF195, RIF1, EXOSC8, LCMT2, NEK11, GCLC, AFAP1L1, TCF7L2, SLC2A8, GKAP1, SETD9, HNRNPDL, RAB35, RACGAP1, DLST, PQBP1, CHFR, ZNF283, CDK5RAP2, DNAAF2, ASXL1, SCLY, MTMR4, STIM2, MRS2, CHML, GPR157, SDR39U1, RPS2, GRB10, SRP19, HLCS, CLCN2, SLC35F6, TMEM240, ZSCAN32, YTHDF2, RBCK1, TRAPPC12, CYRIB, GAD1, TRIP6, THEM4, SNX11, KLHL10, CALML4, ZKSCAN7, STK33, ZNF638, MBP, COPS8, MARF1, USP21, DCAF11, KLHL7, RHOF, SSR1, PHKB, NAA40, CCDC126, RO60, PLD6, SLC39A9, PIK3C2A, XPNPEP1, HDGFL3, TRIT1, RELB, RNF38, NBPF9, MPDU1, BBC3, PPP1R11, AHNAK, SUOX, LRRC17, CHD1, RNF4, CREM, OSBPL6, HYI, DCBLD1, PDP2, PHF21A, HMGN5, GATA2, PRKAG1, SRD5A1, NLRC5, SUGP2, EDC3, IKBKG, PLEKHA2, EME1, ALAD, NMRK1, SCRN3, L3MBTL2, LTO1, MAN2A2, TRMT2B, SRSF11, DISC1, GLB1L, FBXO44, ARLN, WDR35, PRAF2, ZNF142, GALNT11, CFAP20DC, PDHB, FAM111A, CCDC14, MCCC2, BCORL1, BABAM2, NFYB, TANK, ATP5MG, SULT1A3, ANKRD13D, PPP4R1, RAB11FIP2, PPARA, SMARCE1, NDUFAF1, PET100, HTR7, ATG13, LIPT1, PREB, FAM193A, ENDOV, UBE2I, SMIM8, GPR132, CAPZA1, UPF3B, TM2D1, IQCC, USP35, RNF121, BKGD, USP8, SNCAIP, UBP1, SYT13, ZBTB21, DMKN, WWOX, MTDH, TSPAN31, FAABTP, LYRM1, ZC3H14, MDM2, NDUFC1, PXDNL, MICAL2, RBM18, FANCC, CALCOCO2, EPC2, PRPF40B, TMEM200B, DPF1, CCDC186, CEPT1, WDR41, OSBPL9, COQ3, EMSY, PRXL2B, CNOT2, ETV4, TXNDC17, CEP57, NEDD8, IFT22, SERPINA1, TMEM263, PXYLP1, EPB41, NAGK, RGS19, TLR6, ITGB2, SPOCD1, ZFX, WNT2B, EPC1, BRCA1, RPS15A, CAMKK2, SPRY1, SAT1, WBP1, CELF1, NDUFAF6, KLHL8, PCK2, IMMP1L, MCF2, TSLIG1, DYM, GTPBP10, CCNI, CCDC125, UBR3, TYW1B, SLC35E2B, LOXL1, TCEAL4, BIN1, LRRC27, GGACT, SFMBT1, ANGEL1, TASP1, ZNF268, NME4, ZSCAN26, RNF216, NT5C2, CENPP, MFF, MAP6D1, DGKA, UBE2K, FGF1, ZNF185, EEF1D, BBS1, SYNC, GPR143, GMCL1, MACF1, SLC37A3, BTN2A1, CSNK1G3, TXNDC11, ZNF3, MORF4L2, METTL4, TMEM260, CARD19, CEP83, CPSF4, CEP57L1, NEDD4, DHX34, PHYKPL, GPRC5B, FAM107B, DOLK, TARBP2, INTS10, ZNF534, RABGGTA, KRT8, HADH, NAPB, TMTC3, CCDC66, ROBO1, STAMBP, CWF19L1, RBM23, SACM1L, ORMDL2, MTERF4, SMIM18, GIN1, ZNF211, SP100, SLC3A2, LRSAM1, ZNF852, DDHD1, EPB41L1, MRTFA, SENP6, PPIP5K2, MPDZ, FLOT2, GPR35, HYCC1, ARL4A, SLC26A11, RAG2, RDM1, FAM76B, RNPS1, ECT2, PMCH, PPIL2, GAL, GRK4, ABHD3, MTNAP1, AREL1, EDEM2, DNAJC21, MOK, MTNR1A, CHD8, PIGG, TSPAN4, USP3, MFN2, ATG9A, PGBD2, ZNF652, EDRF1, AFAP1L2, TRIM26, NEMF, LARP4B, TRAPPC6A, ACACA, STIL, ETF1, ZFTRAF1, SMUG1, SLC25A16, TMEM230, TMCC1, PKM, TCEA3, MPP4, PICALM, APLF, CLDN12, SLC48A1, GCAT, PLSCR3, ADGRG1, VRK2, ADGRL2, STX8, SPOP, MRPS27, EIF4B, GNB1L, PMPCA, EOLA2, PUSL1, SIPA1L1, TFEB, SACK1A, SNAPC5, RAPGEF1, SENP1, STXBP4, CNOT7, ELOVL1, NLRP3, PYM1, ATP4B, RAB30, FER, PGAP2, OGFOD2, ARL17B, NKRF, GLIS3, PNPO, BAX, TSGA10, TBCEL, SLC37A4, VEZT, CCDC92, KDM5B, DLG1, PTPRB, ORC4, SETD2, BCR, LPP, PON2, ZNF550, RGS5, C11orf71, LARP6, ARHGEF7, WASHC5, AP3M2, SLX9, S100A1, SCYL3, DNAJC17, SNTB2, TESMIN, CLDND1, CENPO, DET1, CD151, GALNT4, POP1, EIF4G1, OSBPL8, RECQL, PKIB, TMUB2, LMBR1L, ZNF506, RAD51D, ZNF25, MATCAP2, ELOC, BLM, PAQR3, MMP23B, ACRV1, FOXD4L4, MGST2, HIPK3, ACP1, AAR2, NFIB, HDAC3, GBA1, SH3BP1, ALG2, RUBCN, C3orf18, ECHDC2, BLOC1S6, KCNAB2, YPEL5, ZNF207, ALDH7A1, EVA1C, GOLT1A, YAF2, SS18, POP5, LARP4, FAM114A2, TRIQK, SLTM, C22orf39, PHF20L1, PVRIG, RIN3, ANKRD40CL, TP53INP1, EPS8L1, SNX17, PDLIM2, SOCS2, DGKD, PACRGL, C22orf23, FGFR4, MDH1, CENPK, SLC6A9, CDK16, JMJD1C, DHRS4L2, C4BPB, PSPH, ARL6IP1, SOCS1, PNPLA6, ZNF451, ZNF691, THTPA, C14orf93, PAXIP1, TMEM126B, CCDC183, PRR5L, CCPG1, TRAF5, STIMATE-MUSTN1, TRIM4, SIN3A, POLR2C, RNLS, CEP192, ANKMY1, TRA2B, CPEB4, MAPK9, SDR42E1, CDC14B, PSME3IP1, SUN2, LENEP, ESD, PRSS35, VIPAS39, IL32, ATRNL1, FXN, ACSL4, HDAC8, SLC30A3, MED1, IRF7, HSF4, ZNF222, SETMAR, APOA1, AGPAT4, DBF4, CFAP53, SEMA4F, ELMOD3, FAM13A, SLC39A11, RAB29, NUDT2, GNAO1, CARD8, ZFAND6, ATXN3, PRIM1, ARL6, PYCR1, KTN1, ACYP2, YIPF1, BDH2, NEK1, R3HDM1, GAPVD1, ZNF7, VPS29, NLRP2, REPS1, MTMR1, OGDH, HEXIM2, GCNT1, TTPAL, TMEM267, FBXW11, SORT1, SLCO3A1, GPR68, CYB561, CIAO3, FHL2, WDR75, GTF2H1, GPATCH4, INTS14, DNASE1L1, HAX1, OSBPL10, COX18, DNAJB14, BGLAP, CPZ, ATXN1, ABHD10, WDR27, KIZ, ZNF496, CYBC1, TIA1, FYRD1, KLHL24, GPR34, NDST2, ZNF92, WDR47, PDP1, MIOS, SMARCAL1, STK32C, P2RX1, MMP24OS, NFYA, TRPS1, INTS11, L3HYPDH, ZSCAN21, KDM5A, RNH1, NCAPG2, PSMD1, UBA1, C2orf76, CPNE3, GATAD2A, MORN2, TSEN2, NR2C1, CLASP2, MEIS2, TMEM185B, RESF1, TMEM39B, ISOC2, ZNF320, FBP1, HPS4, INPP5K, DHX30, GOLGB1, HID1, THADA, SLC29A4, APBB1, CALHM2, GRAMD1C, NQO2, DENND5A, CDKL3, ANKMY2, ARHGEF12, PRMT9, AMMECR1, B4GALT4, MR1, ZDHHC13, CLIP1, ZNF263, ATG7, ZNF615, KMT5A, SH3TC2, CLDN23, FILIP1L, POM121C, RPE, GGT1, EZH2, TAB2, TRA2A, FAAP100, PHETA1, AGAP3, XIAP, UGP2, PSMC5, CDK18, ZNF844, VDAC2, ABCC10, MATCAP1, SOHLH2, BACH1, NDUFS1, ZNF317, CSRNP2, TNC, CCP110, RB1CC1, NRG1, TMTC4, TMEM14B, ZSCAN5A, STRADA, ENOSF1, PCMTD1, PPM1A, PDE10A, TMEM185A, MTF2, PIGP, NUBP1, RCAN3, ZNF304, ARHGEF35, BTRC, CDC42, HLA-F, FOXN3, HSD17B4, IL4R, CEP70, PELI3, MTRF1, CTSB, METTL8, CCAR2, ADD2, UCHL5, INTS6, SS18L1, B3GNT5, IPO4, PARL, CPNE1, CERS4, RBM15, CXADR, ING1, BTF3L4, NIPA2, RBM26, RAPH1, ARL13B, TRMT5, TLK1, PIBF1, NEDD1, SIX5, SAR1B, PARP11, FBLN7, ZNF160, MTM1, PRORP, IPO8, APBB2, REP15, FGFR1, OGG1, MEF2A, NUP188, NME6, PTPN3, CRAT, CALCOCO1, SSR4, ABCC4, NAIP, SLC2A6, PEAR1, P4HA1, IL1RAP, PTPRO, PACSIN3, LSR, CAMTA1, ATP6AP2, SAYSD1, MSANTD2, DCLRE1B, COX7A2, ITGB1BP1, SYNRG, FIS1, TRMT10B, RNF223, MICALL2, TMEM175, SNX21, NPB, AP1S2, FAM161A, TNFAIP2, RGL1, KLHL18, MAP3K7, HMBOX1, ZDHHC4, IMPDH1, PRRG1, CFAP298, METTL6, SMG7, MTRES1, C21orf58, RPS6KC1, ZNF438, CABP7, C6orf136, NDUFA5, MPND, SELENBP1, TCOF1, CDKN1A, CPNE9, DEDD2, ZNF655, ZNF329, EXO5, GUCA2A, ARHGAP9, ELP2, BTD, UBE2J2, EVA1B, POMP, OPN3, ZKSCAN3, LAMB4, NDUFAF5, ABL2, ALDH3B1, HDAC11, CDK14, CCDC91, NSMCE2, MUC6, CLK2, PEX5, AP1G1, LYRM9, ZNF415, BARD1, RELT, L1CAM, MIER3, AKAP13, AK9, ZNF134, METTL25B, POLL, MINAR1, AGPAT3, ARMCX2, JKAMP, C6orf52, BRD8, ZNF85, RPS24, KLHL42, MIA2, BANF1, QTRT2, COMP, MTMR2, FANCA, SLC35B3, EIF2B1, INTS12, TNFRSF11A, METTL1, TFDP2, CERS1, TAF1C, KIAA0232, DST, CDADC1, CASP7, STAU2, P4HA2, C2CD5, CNOT8, FZD3, SLC25A51, LRRCC1, DPH7, PLA2G12A, NSMCE4A, POMT1, MAPK6, DDB1, SMAD1, TRIM33, PLAT, ZDHHC20, G3BP2, ZNF718, ZNF419, RAD54B, RCCD1, IFT80, GAK, CEP63, ANGPTL3, CD164, KLHL22, DMAC2L, THEMIS2, FOXRED1, ABHD11, WDR59, POLM, ZNF619, PDPR, FUS, WASHC1, CAPN10, BMAL2, PCLAF, ITGB1, EPHA4, POM121, CPT1C, MINDY3, HP1BP3, TASOR2, SLC17A8, ZEB1, SLC25A1, ATL2, PTK2, KLHDC4, TTLL11, C12orf76, MRPL52, HM13, PIKFYVE, TXNL4A, MUTYH, INTS9, SYT15, NIPAL3, TEDC1, DOLPP1, HAL, TMEM143, GPR21, NPHP4, STX2, ZNF202, KAZALD1, PABPC1L, MARK3, BBX, IFT38, NEK9, ECHDC1, CEP97, ERGIC2, SMAD6, PRMT2, ODF2L, LYPLAL1, JCAD, CEP164, THYN1, PHACTR2, STH, PRMT1, STAG1, WASF1, FANK1, TUG1, PALLD, BCL2L13, TTLL5, ZDHHC17, HSF2, KIF3A, PPM1K, NAT9, MLH1, ANK2, DRC4, CYB561A3, DAG1, GTF3C2, SCAF11, UBE2G2, MECR, CREB1, KMT5B, SLC20A2, APOL2, RPS29, DCUN1D3, DYRK1A, TDRD3, MYD88, ANKRD49, CLEC16A, CEACAM1, STAB1, ENTPD7, CHCHD4, ADORA2A, NPEPPS, FBXO3, UBA5, ABCD4, AGBL2, SBF1, THUMPD3, STAG2, LRRC37B, SLFNL1, SEC14L2, PPP6R3, NR4A1, TUFT1, RSRP1, LDLRAD4, ROBO3, XRCC3, ZNF518B, TJAP1, TMEM79, ZNF461, PPP1R7, ARMC6, LYPLA1, GPR75-ASB3, B4GALT3, C4orf33, RCE1, APAF1, HELLS, ZNF574, FAM53A, ATPAF2, ACSL5, TRPM4, PTCD2, MECOM, PTPRS, PPP4C, GTF2A2, FNDC9, CYP20A1, CAPRIN2, LONRF3, GPX2, DNASE1, GNPAT, ADIRF, IFI27, ASL, DCTD, EXD2, PLOD2, RAD52, TNFRSF10C, LETMD1, DAB2, BCS1L, GPR84, ADAM15, NFKBIB, MRPL10, CYC1, ZNF75A, TCTN1, CCDC163, BAK1, MYL6, ZNF26, ORC3, ABITRAM, DEF8, STK16, RAI1, KLC4, PRR3, RPS6KB2, HYOU1, FAM221A, PPP3CB, NBPF3, SCML1, FBXL4, MPHOSPH9, PFDN5, GAS2L3, VPS33B, SECTM1, WFDC2, PAM16, SCGN, USP40, EFEMP1, HDLBP, ABHD6, ENSA, TMEM53, FOSB, DBNL, NAB1, STEAP2, DRC10, BTN2A2, LMBR1, PLSCR4, CCDC148, TMEM161A, PARP12, PDCD10, NGLY1, ARK2N, SNAP47, ZNF512, NUDT1, RAD17, ZNF692, NUP214, CTTN, ZNF346, SFI1, C4orf46, RERE, C11orf91, FAM156A, EPRS1, SNUPN, C6orf89, KRIT1, AGO2, SUMF2, FANCL, MED15, COX20, WARS1, MAGOH, KYAT3, TBC1D10A, HSPA9, TNRC6B, VPS53, THAP6, LMAN2L, PHC3, WDR81, CDC42SE2, SDCCAG8, TBC1D25, NDC1, SUPT7L, MPP2, SAXO6, HSD17B7, TTC23, RAP1B, PTPN4, PORCN, MAP2K3, UCN, BEND2, HEATR3, GALNT10, CUL9, SCO2, SERGEF, S100PBP, RPUSD3, SPOPL, ST6GAL1, ANKRD10, SLC25A12, CCNE2, NFATC1, ABCB9, NFE2L1, FAM133B, MMS22L, HMGXB4, KLHL35, ACSF3, EIF4E2, PKIG, EVA1A, ATP6V0A2, SUN1, PRMT7, PBX3, UQCC6, WASHC2A, ANAPC15, MTA1, RAPGEF2, PDE4DIP, FANCD2, NPEPL1, NR1H3, GSTA4, DHRS12, SLC25A19, JADE1, ZMYM6, TBC1D15, STOML1, SEMA4B, NDUFA3, GANAB, GID4, TOM1L1, GALE, OARD1, RAD51AP1, ESPNL, NRSN2, SEC13, NENF, ARMC8, NDUFA9, YBEY, CAP1, COQ5, SH2B3, NINL, ATE1, LRRN1, DDX19A, SLC9A5, RSRC2, DYNC1H1, PELI1, TMEM51, RPGR, LARP1B, YARS2, RHOQ, NRF1, SETD5, MRPL30, GMPR2, TOP3B, ASB8, BCKDHB, HAUS2, ZNF772, TBC1D3C, RFC5, CBY1, ATF1, ST3GAL1, CNDP2, RBM12B, CHSY3, NUDT5, OSGIN1, XRRA1, PGM3, DYSF, BCAR1, SAP130, ZFYVE27, CHN1, PPCDC, TIMM10B, FABP6, KDM2B, CLDN25, PXT1, PRELID2, ZNF133, CYB5R5, ADAM22, ADD1, TIRAP, EEF1AKMT3, TMEM14C, MTFR1, CABYR, NR3C1, AMN1, EVI5L, PHF11, CEP78, MAOA, SPATS2, GPBP1, MEPCE, DACT1, SPATS2L, EBAG9, NAXD, SHISA5, CYB561D1, DNMT3A, CARHSP1, AZIN2, PCYT2, NASP, ACSF2, METTL21C, ATAD2B, FKTN, CCSER2, DUS2, PDPK1, MTFMT, SUB1, ZNF138, RHBDD1, HAUS7, RELA, PDCD1LG2, THOC5, ZNF12, ARHGAP5, REXO2, ZNF519, ATP5MF, TRAPPC2L, CNOT4, XPNPEP3, CDK10, RWDD1, GUSB, DCAF8, STAT6, BMAL1, ATG4B, PRKCZ, C1D, ATP2C1, KDM4D, AIRIM, HTD2, CLDN15, ANXA2, ZNG1E, MAPRE1, ARHGAP17, HARS1, DBI, WFDC3, BCL2L11, SCHIP1, SETD4, RFC2, CD82, ARHGEF5, EFCAB10, TMEM183A, COX16, SEC31A, ZNF880, AUH
